Paper: PMC4119237
Source: Rummagene, which extracts columns of genes from supplementary tables. Genes are given as human symbols even where the study used another organism, and not in the table's order.

Column: 1471-230X-14-132.nxml--Unnamed_0
Caption: 3.9 year. Group-II: Eighteen patients with HCV infection (10 males, 8 females) (mean age 5**2**)  Immunological profiles of different groupsCD3CD4CD8CD19CD22CD56
Genes (5): CD19, CD22, CD4, CD8A, NCAM1
